Paper: PMC9017753
Source: Rummagene, which extracts columns of genes from supplementary tables. Genes are given as human symbols even where the study used another organism, and not in the table's order.

Column: CAC2-42-327-s004.docx-1-Primer
Caption: collected after 48 h. The sequences of specific siRNAs are listed in Supplementary Table **S1**  Supporting information  Click here for additional data file
Genes (12): GAPDH GCH1 METTL3 NOS1 NOS2 NOS3 PBX1 SMUG1 ZBTB43 ZNF264 ZNF445 ZNF668

Column: CAC2-42-327-s004.docx-2-Gene
Caption: collected after 48 h. The sequences of specific siRNAs are listed in Supplementary Table **S1**  Supporting information  Click here for additional data file
Genes (33): CASKIN2 CCT2 CEACAM7 CRKL DCAKD DCDC2 ESS2 FBXO34 FMNL3 FMO4 GCH1 HSPA4L IGFL4 KIAA1143 KIF15 METTL17 MRPS12 NLGN2 ODAD3 PASK PPP1R7 PRKCSH RILPL1 SARS2 SIRT4 SLFN5 TMBIM6 TMEM256 TMEM41B TRMO TYSND1 VPS50 ZSWIM4
